Paper: PMC5362428
Source: Rummagene, which extracts columns of genes from supplementary tables. Genes are given as human symbols even where the study used another organism, and not in the table's order.

Column: oncotarget-08-14593.nxml--Gene_Symbol
Caption: by TA treatment in L3.6pl cells were found to be downregulated (704 down vs. **2**)  List of genes differentially expressed (fold change ≥ 2; p-value ≤ 0.05) by TA treatment in all three pancreatic cancer cell linesDown-regulatedASPMCENPFDLEU2FAM111BIFIT1IFITM1IQGAP2KIF11KIF20ALMNB1MYBSKP2TTKUp-regulatedARHGEF2CHAC1DDIT3FAM129AGTPBP2HBEGFIFRD1LCN2LURAP1LMXD1PCLOPLIN2SDSLSESN2SLC16A9SLC6A9TMEM154TRIB3TRNAP24PUPP1
Genes (31): SESN2 LMNB1 MYB SKP2 TTK DDIT3 LCN2 TMEM154 HBEGF NIBAN1 PLIN2 FAM111B MXD1 CENPF IQGAP2 IFITM1 SDSL SLC16A9 UPP1 KIF20A IFIT1 TRIB3 CHAC1 IFRD1 PCLO KIF11 ASPM LURAP1L GTPBP2 SLC6A9 ARHGEF2
